Paper: PMC8818759
Gene lists read by software from the paper's tables and supplementary files (Rummagene). Names were converted to human gene symbols, whatever the organism studied; row order is not kept.

Column: fcvm-09-791156.nxml--Unnamed_2
Caption: Based on the ceRNA theory (14), the screened lncRNAs and mRNAs were both up-regulated (**Table 5**)  The ceRNA network of AF with up-regulated lncRNA and mRNALBHLRRC2PHLDA1ANGPTL2COLQRELN
Genes (6): ANGPTL2 COLQ LBH LRRC2 PHLDA1 RELN
